Source: Rummagene, which extracts columns of genes from supplementary tables. Genes are given as human symbols even where the study used another organism, and not in the table's order.

Genes (6): APOBEC3H, APOBEC3G, APOBEC3C, APOBEC3F, APOBEC3B, APOBEC3D
Column: pgen.1008545.s017.xlsx-qRT-PCR_BRCA_APOBEC_KD_cells-Transcript_Measured
Caption: cell lines. The remaining six APOBEC3 genes had detectable mRNA expression (Fig 1B and **S2 Table**)  APOBEC expression on BRCA cell lines and primary tumors.(XLSX)  Click here for additional data file

Paper: PMC6936861
